Paper: PMC7178764
Gene lists read by software from the paper's tables and supplementary files (Rummagene). Names were converted to human gene symbols, whatever the organism studied; row order is not kept.

Column: 12935_2020_1212_MOESM1_ESM.csv--Gene_symbol
Caption: for the adjusted P value (FDR) < 0.05 and | log2FoldChange (FC) | > **1**  Additional file 1. The data of differentially expressed RNAs in GSE32225
Genes (862): CRISPLD2, APOA2, FRMPD1, MRPL12, DIS3L2, KRT8, ITGB6, MCM3, TSC22D4, S100A6, SLC11A2, PKN3, TOP6BL, OR2G6, MTPN, ADRB1, PSMA6, STEEP1, CHMP1A, TDRD1, VMA22, UBL4B, HBG1, PACS1, MSH4, PARP12, ATP9B, CPN2, KLHDC7A, TMCO1, BEST3, TXNRD2, CUEDC1, CIDEB, CAMTA1, MGST1, CAPZA3, GATA5, KRTAP6-1, MIDN, SRPK3, C16orf86, CDT1, CFAP107, UGT2B10, ATAD3B, COL8A1, TAF11, DHX9, HCN3, FLT3, C7, RNASE8, FAM90A1, C6, H3C14, CDC42BPG, ECH1, F9, ZBTB37, ZNF524, KNG1, KPRP, SLC35D1, KIF5B, ZNF646, CLDND2, TCP10L, KPNB1, MGAT5B, PPRC1, ITPKB, TMEM168, TF, ARL3, YIPF6, ZNF804A, BRSK1, CD19, SNX8, ENTPD8, TMEM184B, C9, EHF, RABL2B, PPFIA4, CPNE5, MAGED1, ROBO2, RHBDF2, IFFO1, TALDO1, KCNN2, THG1L, ZNF621, AMDHD1, KRTAP1-3, PUS7L, KHK, PIK3R2, TTC4, CYP2D6, UHRF1, C1QL2, SCRIB, SLC47A1, POLR2J, PNPLA6, NHSL3, EYA4, OR2M4, SOD3, KATNIP, REXO1, EBNA1BP2, PKLR, KRTAP10-11, SLC5A2, MASP2, FRMD4A, LRRC37A3, DAZ2, SOS2, SCGB1D4, CNOT12, XCR1, OTC, ZNF689, NOG, GRN, CAPS, DAG1, SLC2A6, CES3, F7, RNASE6, CDX2, LRRC14, ITPR3, LEMD2, PCDH17, PRDX5, G6PC1, STXBP3, ITGA2B, CYP2B6, DEAF1, KCNJ13, SND1, SPINT1, RHO, KRT23, ABCG4, ANKRD26, DKK4, SLC33A2, HDC, PGLS, MEN1, MIF, LOXL4, PDE7B, WDR49, ALKBH3, SLC36A4, EIF2AK1, MTTP, HNRNPL, F8, OR4K14, CD93, SPRYD4, NCOR1, FETUB, RIPK1, NEK3, OR2G2, CACNG2, TMEM119, IKBKB, SDS, UGT2B7, RBMY1A1, CTSG, NUP214, CD8B, CSNK2B, COL1A2, ANKRD37, SMG5, LCN8, DCD, KLHL21, GALR3, OR52B6, HSPB1, GRM7, OR4D6, TSLIG3C, APCDD1L, GATM, HRH3, PNLIPRP1, EPO, OR6M1, TEKT2, SLC6A11, CDK10, ARPC1B, POU6F2, PPP1R1A, CYP3A5, HERC6, HCFC1, OTOA, FGG, TTC14, DDIT3, SERPINC1, DPT, ARID3A, IKBKG, ANGPT4, ADH1C, PPIC, HROB, CSN3, SLC10A2, RAET1G, ACSM2B, PTGES2, FLCN, CYP4B1, MC3R, SERPINA11, DBH, ACAA2, LILRB2, HGD, ADAM18, TREX1, UBE2F, SMAD3, TEAD2, PDGFRL, HAO2, DGAT1, LCN2, IL4R, GSTP1, ANPEP, SGSM2, CHAF1A, CHD8, CCDC54, KRT1, TNFRSF25, MRPL46, SERINC2, CRAT, SPP1, GGCT, PTCH1, OLFM4, SGCE, OR13A1, NAT8, HP, SPAG11A, PSMC3, MT2A, GABBR2, ESPN, RGS9BP, TACR1, LRRN4CL, TRMT1, KRT17, MBL2, BTG2, CIRBP, SLC22A6, FKBP11, IL9R, KRTAP6-2, CAPNS1, INTS3, ZIK1, TOP3B, GPR31, KCNQ5, ATIC, C2orf66, CSTF2, HCN2, CNTFR, NCSTN, NUCKS1, AQP10, CD46, GRHL3, C4orf17, WFDC5, SLC16A2, MYO9B, CXCL12, NEUROD4, UBAC1, DEFA3, EBI3, STK36, DHX8, ODC1, PXMP2, NPY2R, GMEB2, CCDC14, MS4A12, GJD3, OR2B11, WDR12, ZNF577, TNP1, ADAMTS2, APOC1, POLR3C, PHF21A, TAS2R40, UFC1, CMBL, CCNA1, CPS1, CS, SLC16A3, GCHFR, MZF1, ZNHIT3, MACIR, TAT, UBD, SERPINB1, RDH13, GAK, SOX4, CTCF, ZMYM6, TRIM59, PAFAH1B3, SPATA4, APOC4, MT1H, UROS, SLC39A1, SRFBP1, F12, DAD1, TEK, MAP1LC3A, DLX1, PGBDF, CCL21, B4GALNT4, HARS2, LRIT1, H2AC18, SLC25A18, CRTC1, KRTAP10-1, NDST3, ANGPTL5, ARL10, CHRDL2, HORMAD2, RUNX1, HBB, LAMA1, EHHADH, SPMIP3, KRTAP10-3, HSPG2, FGA, CYP8B1, KRT72, VPS37C, BTN1A1, ZNF827, ITK, NUP188, KLRG2, MAP1LC3C, PARD6G, SSBP4, TTC19, PRP4K, SF3B2, HSP90B1, NUBP1, DYDC2, EIF2S2, DDR2, RUFY4, LRP2, APOA5, CXCR6, SLC2A2, DTX2, SCO1, NPEPL1, APOC3, CYBA, MAN2B1, MTF2, AKAP8L, ZMAT5, BDP1, CCDC144A, RBP4, TMEFF2, MMRN1, ANGEL2, PHKA2, AXIN2, UNC13D, MC1R, MT1M, NKD2, SEC31B, DSG4, INTS8, XPNPEP3, SPON2, ISLR, PEA15, LRRC3B, TPR, CASK, ZNF407, DUSP3, ULK1, NUP93, HSPBAP1, THOC6, ORM1, MAEA, RBM6, KRTAP5-8, HBA2, FHOD3, GLIS2, LCE1A, MYOZ1, PCDHGA6, KRT33A, LCOR, ZXDB, TNPO3, SPACA5B, FOS, ADIPOQ, ZNF205, RBM3, PTPN18, KCNF1, IL23A, AMELX, IGFL3, LRRC37A2, GHRL, CDH18, COMP, CHSY3, MYL6B, ZNF750, ATP8B1, GSTA5, HPX, PRRG2, REG1A, SERPINB9, MYO1D, LIX1, TMPRSS2, ABCC3, WDR17, LTBR, OR4P4, CLPS, KCTD18, PRAMEF6, TFAP2D, PCSK1N, TFR2, MRPL48, TRA2A, ALG8, RPL12, KLHL22, RGS12, NPFFR1, PPP1R9B, HBQ1, COL20A1, PTPRB, PHLDB1, FAM89B, SFTPB, SCTR, OR10Q1, TTC36, WNT5A, APOA1, SLC36A2, P2RX1, ZNF114, SPDEF, SERPIND1, OR5B12, PTPRF, CACNA2D1, CYP2A13, PIGQ, LZTR1, COL1A1, FAP, IDUA, PTTG1, UGT3A2, MIOX, PGF, TLX1, MAT1A, RASSF7, CDCP2, PRSS1, GCNT3, NRXN2, GK2, PROM1, GPR88, PAQR4, AKAP13, HHIPL1, ADAR, PRKCH, NPM3, HSD17B3, POU3F2, ZNF821, TTLL4, RHPN2, CTXN1, SLC10A1, DNAH1, EHD4, SLC22A7, FLAD1, BARD1, FAF2, FAM133B, GATA3, TGFB3, PDLIM7, GAD2, GIPC3, DIS3L, MN1, CLDN14, AGXT, AP1S1, TAS1R2, GPR12, PSORS1C2, FOSB, ACTN3, KRTAP5-10, MMP11, ADCK2, SKIC2, COPS7A, PLGLB1, ATP2A1, TTC21A, CUX1, UNC93A, OR4D9, GBX2, CD300LF, NOL3, FZD4, ARPC5L, KIF12, PAX5, PSD4, IRGQ, C6orf62, CBX5, TUBGCP2, HPSE2, LAMA5, ALPL, GK5, PYGM, CAPN12, FHL5, CYP2J2, TTLL7, DNASE1L2, FAM153A, ADH1A, WWC1, CCL19, GOLGA8B, C1QL1, SERPINH1, RANGAP1, DUX4, SIRAL2, SUSD1, SCGB2A1, HSD17B6, ITGAV, ATG9B, SHBG, UGT2B11, EEF1A2, PLA2G4B, SEZ6L2, DNAJA4, SHANK3, OR51F2, CHD7, OR3A1, NEUROG2, FCSK, WNT1, NFKBIZ, KAT2A, DBN1, AHSG, SLC13A5, MUCL1, SLC8A2, TMEM132A, CDC20, SSX1, PAF1, SLC14A2, U2AF2, OR52L1, SCML4, KRTAP3-2, GNPTAB, STXBP2, SIGLEC10, FTCD, SMC1B, SLC13A2, P2RY11, STAG3, KCNH5, ACBD7, BHMT, INHBA, DAPK3, ZSCAN10, ITGB5, MRPS5, MYO18A, DOC2A, HSPA1L, TUBB, ZBTB7B, PPP1R14B, SNAPC4, LECT2, LCMT2, CD2BP2, KCNK18, PIGG, COL3A1, CAB39L, SHC4, SAMM50, APOF, USH1C, ARHGEF18, VWA2, YY1, WDR54, FRK, UNC5A, PRPF40B, OTP, OR2AT4, GABRB2, RGS17, CSN2, RNASE13, SEZ6L, KRTAP10-8, PLD3, GRID2, TSPAN17, NMUR1, AP3D1, ABCA5, ALG14, UPB1, ALDOB, MT1X, CDK3, MT1G, CELSR3, H2AC8, DEFA1, FSTL4, THEM4, DDX54, BRD7, TACR3, GPHRA, PELP1, KLK13, MPZL1, POU4F3, ALOX12B, SUPT4H1, DARS2, MRPL14, SPRR2B, TBC1D3B, VCAN, ANG, DHRS4, HERC1, ABCA3, MED25, F11, SPATA20, NOMO3, OR2A1, NOXA1, TBC1D2B, CYP4A11, DCDC2, TNFSF15, ZDHHC1, RPL22, ELSPBP1, MAGI3, YJU2B, SOX1, RPS19BP1, ZNF597, CETN1, PNN, OR2A42, ZNF627, ITPKA, FBXO15, PLG, VAPA, COL4A1, DHX16, ELF3, KCNJ11, TMEM91, IDI2, TSGA10, CABP7, SIX5, LGALS3, C19orf44, PITX1, ZBTB48, DTNB, SLC15A2, FGD1, TXNDC17, CYP2A7, ACOT11, ST6GAL2, CAMK2B, ADH1B, BRIP1, HOXA4, C20orf141, DAP, GIPC1, PTGES3, SRR, ECRG4, TLR9, SERPINF2, KIR2DL3, ASB12, NBPF14, CUZD1, PGBD5, NBPF1, ASS1, CNTD1, TRIM45, DHCR7, TIAM1, TTR, GPR152, GPR63, XTBD1, PAK3, TUBA1A, ORM2, FBP2, ERCC2, PRDM7, TMSB10, HMGCS2, UPRT, ZNF554, HBG2, AQP7, SLC12A2, TNPO2, MTCH1, SIRAL1, CNIH4, HAMP, JOSD2, BAIAP2L2, CEP290, OR56A4, DNAH2, CYP2A6, THNSL1, USP49, SLC35E4, OSTN, TRPM3, REM1, KRT75, STUB1, HPR, H2AC12, AGRN, RGR, ZC3H11A, GSR, LPA, PELO, NKX2-1, CHRNB1, SRPRB, TNR, FBP1, ANKRD6, RFX2, GPR6, PTTG1IP, ZDHHC19, THTPA, GAS2L3, ADNP2
